Gene lists read by software from the paper's tables and supplementary files (Rummagene). Names were converted to human gene symbols, whatever the organism studied; row order is not kept.

Genes (13): ADCY1, ANTXR1, BTF3, EIF5, GSDMA, HECW2, IFI30, IL2, INO80D, LTBP1, NPM1, RFK, SLC23A2
Column: DataSheet1.docx-1-Target_Gene_Symbol
Caption: Click here for additional data file

Paper: PMC9678184
